Paper: PMC13641376
Source: Rummagene, which extracts columns of genes from supplementary tables. Genes are given as human symbols even where the study used another organism, and not in the table's order.

Column: pdig.0001776.s001.xlsx-Code_evidence-Unnamed_3; pdig.0001776.s001.xlsx-Codebook-S1_Table_codebook_final_document-level_decision_rules; pdig.0001776.s001.xlsx-Coding_audit-Unnamed_3
Genes (10): C12orf57 C2 C3 C4A C5 C6 C7 C9 PLAC8 SUPT20H
